Paper: PMC8677808
Gene lists read by software from the paper's tables and supplementary files (Rummagene). Names were converted to human gene symbols, whatever the organism studied; row order is not kept.

Column: 41467_2021_27612_MOESM6_ESM.xlsx-Fig_6c-wellname
Genes (32): C5, C4A, CENPX, UBA7, F8, F7, MSH5, F9, C7, ENPP3, C2, CLIC1, NDUFA2, F2, ARHGEF15, MAB21L3, F10, C6orf47, F3, DIO3, DIO2, ATP5PF, GPANK1, C6, F5, ACKR2, C9, CD80, PLEKHM1, C3, C12orf57, BAG6
